Gene lists read by software from the paper's tables and supplementary files (Rummagene). Names were converted to human gene symbols, whatever the organism studied; row order is not kept.

Genes (16): AXIN2 BCL2 CCND1 CCNE2 CDKN1A COL4A1 E2F1 FGF7 HSP90B1 ITGA2 MET PDGFRA RARA RARB RUNX1 TRAF6
Column: ott-8-2271.nxml--Genes
Caption: and gene expression levels and extrathyroidal extension (Table 5), and high TNM classification stage (**Table 6**)  Association between miRNAs and genes with later tumor stagemiR-146bmiR-222miR-34amiR-424miR-138-1miR-20bAXIN2TRAF6BCL2RARBHSP90B1PDGFRARUNX1MET

Genes (8): AXIN2 BCL2 HSP90B1 MET PDGFRA RARB RUNX1 TRAF6
Column: ott-8-2271.nxml--miRNA_gene

Paper: PMC4556042
